Paper: PMC5187894
Gene lists read by software from the paper's tables and supplementary files (Rummagene). Names were converted to human gene symbols, whatever the organism studied; row order is not kept.

Column: ijms-17-02094.nxml--Nearest_Gene
Caption: The following table (**Table 1**)  Summary of SNPs associated with fasting blood VE concentration or VE bioavailabilityAPOA5CYP4F2SCARB1NKAIN3SUGP1TM6SF2APOA4APOEAPOC3CETPLIPCCD36TTPAABCG1PNLIPSLC10A2SREBF2ABCA1APOBBET1IRS1NAT2ZNF664
Genes (23): APOE, ZNF664, TTPA, APOA4, CD36, SCARB1, APOC3, NKAIN3, APOA5, SREBF2, PNLIP, APOB, TM6SF2, SLC10A2, LIPC, BET1, CYP4F2, IRS1, ABCA1, NAT2, SUGP1, CETP, ABCG1
